Paper: PMC7704572 (part 1 of 2)
Source: Rummagene, which extracts columns of genes from supplementary tables. Genes are given as human symbols even where the study used another organism, and not in the table's order.

Column: NIHMS1614662-supplement-1614662_Supp_Tab13.xlsx-sgRNA_sequences-Supplementary_Table_13_sgRNA_sequences_used_for_functional_validation
Caption: (forward) and AAGCCTTGCCGAAGTACCAG (reverse). All sgRNA sequences used for validation can be found in **Supplementary Table 13**
Genes (5): IDH1 TNC ADRA2A GPX3 HES1

Column: NIHMS1614662-supplement-1614662_Supp_Tab10.xlsx-Vista_enhancers-Unnamed_5
Caption: provide detailed annotations of genes interacting with HGEs and in vivo-validated enhancer elements31 in **Supplementary Table 10**
Genes (251): LMO2 ABTB2 CDH2 RALGAPA2 EN2 CFAP20 AGAP1 HNRNPA1L3 TLE3 SMARCA2 MRPS28 RUNX2 GSE1 RALGDS IQCH CDRT4 DEFB136 TOX CELSR1 MTMR2 CDKL1 GNAO1 AGPAT4 PDK4 TBCA TMEM108 TTC7A EHBP1 TEAD1 PBX3 MAP3K20 UBASH3B ZNF536 DNAH11 ACVR1 CHD9 ARHGAP15 FOXP2 HOXC5 ERCC1 PTMA UNC5B METAP1D GALNT5 OTX1 FOXG1 TLE1 FIGN SIX1 NEUROG2 XYLT1 BCL11A ADK TRAF3IP2 TLE4 PAX6 TUBA1C LRIG1 RNF216 ZIC4 WDR86 PIM1 DACH1 TSPAN14 FAF1 ZNF407 DOK5 UGDH SOX9 FTO POU2F1 SRC IMMP1L PEX2 BACH2 PIAS1 IGFBPL1 SPEG SHTN1 DENND1A EMX2 FOXP4 CDK5RAP3 MTCL1 ZNF521 MEIS1 SOX12 XXYLT1 SRGAP3 PDLIM4 ASS1 CSNK1A1 ARB2A POU3F3 PLEKHA6 CCDC182 TMCO5A SPR MSX1 PTK7 MAGI1 GBX2 DUSP1 NRXN1 DLX1 TUBGCP2 CTIF NOL4L STON2 HHAT TRAPPC9 SPC24 IQGAP1 CASZ1 EFHC1 SORBS1 EPCIP PRDM12 CTCFL ZC3H12C TG PBX1 SPATA13 FGFBP3 WNT5A IFT43 KCNQ3 CDK15 LRMDA TCF4 SESN3 FRMD4A DENND2A BCAR1 AKIP1 MRGPRX2 ZNF503 TBX1 STXBP1 MAML3 LMNA FAM204A ROBO1 REEP3 CBX7 FGF17 TCF12 COX4I2 KIF21A FRMD5 NFIX TRPS1 SETBP1 ZNF423 COPZ2 CRACD SLC22A23 TACC2 SLC35F1 FGF8 MRPL46 MGST2 ID1 SOX6 PRDM16 PTCH1 PSMG4 AKT3 NPPA LDLRAD4 ATOH8 FOXN3 MYO18B SLC39A11 OTP LMO4 DYNC1I1 CXXC5 TBX3 TPM1 GPX3 RAD51B MIDEAS PARVB CAP2 SORL1 ZFAND5 TOX3 HDDC2 DLX6 TSPAN17 SDK2 CAPN9 TMC1 FEZF2 GLI3 NDFIP1 HLF NPRL3 DMTN CDON OLA1 SNTA1 ZFP36L2 IQSEC1 ALPK1 LY86 CBFA2T2 RUNX1T1 ANAPC13 SLC34A1 SCN5A SCUBE1 C1orf198 CADPS CDC6 ARID1A EVX2 ZEB2 RAB11FIP2 ZFHX4 TNIK PIK3C2B PACRG MASP1 SP8 NCOR2 RPS6KC1 HAND2 SLC25A13 SSBP3 FOXP1 CELSR2 SEMA5B SERPINH1 PIPOX SRP9 SP9 EPB41 HDAC11 RCN1 ZFPM2 DNAJC19 ANP32A BCAN AUTS2 TSPAN18 SIM1 PHC2 CDIN1 PAH

Column: NIHMS1614662-supplement-1614662_Supp_Tab10.xlsx-Vista_enhancers-Unnamed_7
Caption: provide detailed annotations of genes interacting with HGEs and in vivo-validated enhancer elements31 in **Supplementary Table 10**
Genes (89): FAM204A PAX6 EHBP1 POU2F1 SOX12 CFAP20 CXXC5 CDC6 MSX1 NFIX BCL11A MIDEAS LRMDA FRMD4A ACVR1 NRXN1 CDRT4 METAP1D OLA1 SOX9 DUSP1 PLEKHA6 OTP CRACD ASS1 SSBP3 CDKL1 ZFAND5 RUNX1T1 WNT5A SIX1 GBX2 SP9 FOXN3 NEUROG2 PTCH1 TUBGCP2 TNIK NOL4L ERCC1 SOX6 PAH TLE4 TBX1 TLE3 ZFHX4 EPB41 TCF4 STXBP1 FOXP1 PDLIM4 FOXP2 RALGDS NPPA SEMA5B ZEB2 PIK3C2B SCARF2 LMO4 GLI3 DLX6 LMNA ZNF521 BACH2 WDR86 CELSR2 ZC3H12C HLF CDON ARID1A SLC34A1 FRMD5 PRDM12 EMX2 BCAR1 FOXG1 MASP1 FEZF2 LDLRAD4 PBX1 AUTS2 TPM1 DLX1 ZFPM2 TCF12 IQSEC1 TG TBX3 IQCH

Column: NIHMS1614662-supplement-1614662_Supp_Tab10.xlsx-Human-gained_enhancers_H3K4me2-Unnamed_4
Caption: provide detailed annotations of genes interacting with HGEs and in vivo-validated enhancer elements31 in **Supplementary Table 10**
Genes (874): INMT NPY2R POU4F1 PROX1 SLC1A3 PEBP4 RNF150 COL5A1 STX18 NHLH2 MAP6 GPRC5C PAMR1 CECR2 HSD17B3 STPG1 CCNL1 UBAC1 SPARC TSEN15 NXN SORL1 ACCSL ZNF618 NRXN3 SEC61G PDILT PHLPP1 RELT ABCC12 EDN2 TAFA5 MAD1L1 BCAS4 CFAP77 CEBPE SLX4IP SSBP3 GDNF SMOC1 SLC17A9 FARS2 CSK ACO1 C17orf113 TUB EGFL7 TCF7L2 CYFIP2 GRIK4 BBS2 NIBAN2 SYPL1 MDM4 BAALC IER5 LAP3 CELSR1 COPZ1 CTBP2 MTDH EPHA2 FAT3 NAA20 ABCC4 FGGY CDC42EP2 DTX1 BDH1 LINC01897 ABHD11 RGS14 TMEM63B LHX3 SCGB1A1 ELK3 ZHX1 SORCS2 SDCCAG8 LRRC20 ELF3 ATOH8 WIPI1 SLC43A1 TEX44 APBA2 FILIP1 MTUS1 CHST1 SLC51A CUEDC2 DLGAP4 TIMP2 BAHCC1 SLC44A3 XPOT MIDEAS RNF220 DAG1 CTSZ NOS3 CCDC57 NOLC1 SKOR2 SEC24B TTBK1 C1QC ADRA1D THY1 RAD51B TOX NALCN TENM4 SYN3 LRP5 GPR3 UNC5B PLCH2 KCNQ3 MAP2K1 KCMF1 TGFBR3 CERCAM CIB2 KBTBD12 EFNA3 TMEM232 RAB12 PPP2R2B PAPPA2 SEMA4B CHCHD6 ENTPD4 ZIC4 PRKCE IFRD1 PLEKHG3 LYN ARHGEF19 PITPNM3 KCNQ1 CDRT4 NR4A1 DDX25 PREX1 CSMD1 ASAP2 ACBD7 DENND2B ZCCHC4 WBP2 STK39 ADGRD1 FAM53B TSPAN14 PARD3B ACER2 UNC5A TRAF1 ZDHHC19 MEGF6 TBX5 QRFP TIFAB STOX2 FOXJ1 COMT BLOC1S5 MOK AMBRA1 GNAO1 ZNF774 EMID1 KCNAB2 GAB1 STIM2 NOS2 NTNG2 SLC52A3 BHLHE23 UBXN10 EXTL3 FAM222A GRIN2B RUFY3 GSE1 MYO10 NCR2 FBLN2 ABCA1 SYNE3 MRPS11 OLA1 LPCAT1 TEF TCF3 ST8SIA1 TMTC1 CFAP58 NECTIN1 MRPL28 MORN3 ARHGAP35 FAHD2A ZNF366 ZNF423 TACC2 ARHGEF17 MTERF3 TBC1D9B NPTX1 VAC14 DYNLRB2 WIPF2 NHERF1 JDP2 SDK1 RPL37A IP6K3 FRMD4B PSMG4 BCL6 C16orf95 RIPOR2 RPTOR OTUB1 TMEM72 PCDH8 BAIAP2 AIPL1 CRYAA NRBP2 GP9 PPP6R2 CEP164 GP1BB PLEKHG1 ID4 FAM167A SLC14A1 EPB41L1 ANK1 AHSG NTM RALGDS RHCG PLXNA4 PTGIS DISP3 SLC38A12 EFR3B ADCK1 ARHGEF28 FBLN5 EN2 C1orf21 CSNK2A1 SMAD3 DEFB136 PPCDC ZFHX3 C14orf132 ALDH1B1 ITGA9 EPHB1 TTLL2 TEX264 ROBO1 MRPS18A GPC1 SKI CDC14A NEK6 DPYSL5 SHANK2 NBL1 RTN4 ENPP6 NPAS3 FGL1 PTGS1 JPH1 SEMA5B LGALS3 OLFM1 DENND1A NRG2 HIPK2 ATP11A ST3GAL1 MAP2 KIAA1755 NSD2 MYORG DRD2 DIP2C MDGA1 RUVBL1 ASRGL1 BAG3 PSMG1 ADPGK ENOX1 EPHB3 C22orf31 IQCK FBLN1 TMEM123 HDDC2 VPS37C FAM124A RBM19 SNX9 PIEZO1 SEC61B LRRC9 EZR TMEM117 ZNF536 CMIP ELMO1 MYL2 ZBTB16 ADIPOR2 CDK14 GSDMA CD83 HPCAL1 TLE3 KSR2 KDM2B CD300A LHFPL5 CCER2 WASF2 RAB10 CDK5RAP3 PTP4A1 GLDC VAV2 CD58 LNPEP GCLC GRIK3 PRKCA DPCD NEUROD4 CCDC85C CTBS MVK FOXF2 INF2 SNCAIP LMX1B CHST3 IL12A MAT2A PLXNA2 IRF1 CTTNBP2NL BCL2 AGPAT4 KCND3 UBALD2 ZNF648 PARD3 CLK3 ETV4 EMX1 MGAT5B PKDCC JADE2 SRC CACNA2D2 LIMCH1 PLEKHA6 DCAKD PABPN1L HSP90AA1 CCDC102A NR1H3 ARHGEF16 MTSS1 SNX25 CDC42EP1 LPP CEP72 HOXC8 NCAM1 MACROD1 AOPEP PHACTR3 CRB2 QTMAN KIRREL3 HK2 CTIF RBFOX3 PTCH2 KLHL26 TEX15 KCNA10 PTK7 SNORC KIF26B PAX7 VPS13D GSTO2 IFT81 CALCOCO1 NCOR2 CARD14 TGM2 SERP2 CTNNBIP1 NAT10 MSRA MTUS2 KCNB1 SARDH TSPAN9 CXXC4 AEBP1 CCNJL ANKRD33 C1orf216 STK10 TBCA ANKRD11 FOXK2 SLC25A12 TP53BP1 PKNOX2 RAI1 ATP2B4 MPPED2 ZDHHC22 STAC2 ADORA3 PITPNC1 MIMS2 MBNL2 EOMES PTPN3 CCDC25 LRFN1 TRIM62 VAX2 RBM5 XKR7 SKIC8 CLVS1 EGFR ABLIM2 ABTB2 SLC35D4 STMND1 ARHGAP31 FGF8 DDX20 TSPAN5 DNAJC5B LAMC3 KCNJ10 RLBP1 CCL1 CCR7 IRF2 RBFOX1 MAGEF1 LRRFIP1 LEF1 AP3B1 MOB2 HMX2 NHERF2 GPC6 UBE4B DAPK1 RAB26 C20orf203 VWA5B1 KCNA2 ACTB ADCY3 MAML2 RXRA XKR5 FRMD4A BCAR1 SMIM20 SMYD3 MAML3 PCDHGA9 PALM2AKAP2 MAGI1 EGR3 GRK5 LDLRAD4 RIN2 SPATS2L EGLN3 PSAP GSN PGS1 TMEM163 RASGEF1B ITGA6 NACC2 COL27A1 PLEKHA7 SLC6A6 DLG5 C1orf87 TBC1D16 PRDM16 NKAIN3 FHAD1 SP8 KCNN3 IER5L ARHGAP45 TSPAN18 TRIL AGK ARL6IP5 SH3PXD2A KCNMA1 P2RX3 SUSD6 DRC11 CHCHD3 ADGRB3 GOLT1A TLX1 KRTCAP2 PRSS51 PACRG KLF7 PARN GPM6A HNRNPA1L3 SMAD4 TEKT1 KCNK10 STOML1 MRC2 INAVA MRTFA PRDM11 C11orf91 RCAN1 CHST15 N4BP2L1 ZDHHC14 FIBCD1 NRXN1 PIM3 RARA TAB1 PCSK1 CCDC182 LOXL1 CUEDC1 SETMAR CAPRIN1 ZNF579 LBX1 TTC7B DHRS12 CLDN23 ESPN CD2 MYO3A KIF17 LRRC30 GLIS2 GDPD5 TNS1 CDC42EP4 HAS3 COTL1 LINGO1 STIP1 FGD2 NFIB DOCK2 GALR3 CLEC3A DISC1 DDB2 EMP1 BCL2L14 TNS4 NUAK2 MERTK CSDC2 TCF20 MUC17 SFXN5 ELOVL6 OR10AD1 TEAD1 FSTL1 IQSEC1 ARAP3 PTMA CLMP TAGLN3 TFAP2A DMRTA2 NFAM1 GTF2IRD1 CASZ1 GMEB1 DUSP29 OPLAH LAMP5 WNT7A LGI1 WAPL CFAP57 AFF3 MTHFD1L CD5 ST3GAL5 EIF1 MSI2 TSTD2 SLC22A23 SEL1L3 COMMD9 CDK18 MAPKAPK2 CTDSP2 RUSC2 DNAI1 TTLL5 KDM4B DENND2A HHAT TOM1L2 ABHD16B PRKCH CDH23 GPR142 CES5A LRRC8D TSC22D2 HOXA13 SRGAP3 CRTAC1 SREBF1 UBR4 RAB43 KAZALD1 COLGALT2 ASIC4 CA4 PSD3 AGAP1 PCSK2 ADGRB1 NEDD9 KCTD1 KIF21A DARS1 GRIN2C CFDP1 VILL NFIX OLFM4 TNRC6B SLC25A51 MYO1D MKLN1 UBE2H GRAMD2B HOXD3 ARHGEF10L CPNE5 CHMP3 PLEKHG5 KCNN2 SORBS1 FAM178B ATP6V0D2 ATXN1 VSX2 SRP9 TRIM2 PELI2 PPP1R36 RAP1GAP2 UBR2 PXN TXNRD2 LOX TSPAN17 TACC3 ANKRD29 C12orf75 LY86 PRPF40B RIPPLY3 LAMA5 NEUROG1 HSPB1 ST6GALNAC3 SLC41A2 MYL10 TRIM29 TRIO C3orf18 ENHO HIVEP3 ANXA13 C14orf180 LARS2 KAZN SDK2 CHDH CHIT1 HUS1B FAM163B CCDC192 MRGBP GLI3 GPR37L1 KCNIP2 ARVCF XXYLT1 CBR4 INO80D PLA2G6 HAND2 GBX1 FHOD3 EN1 EPB41L4B TPTEP2-CSNK1E TNK1 WNT5B GPR55 NMNAT2 RPL38 CPNE2 HMX1 TMEM260 ETV6 SOX6 SUFU ADHFE1 CACNA2D4 UMODL1 PAPSS2 FZD2 ANKRD9 ASS1 AGPAT3 HIP1R FAM171A1 DUSP5 DMBX1 PRR5L MROH8 MAPKAPK3 ERCC1 WASF3 SCN5A NHSL1 CALHM4 ACBD3 RTN4R ATF3 DAB2IP GLCE KCNA3 SPACA4 FOXN4 TBC1D1 EPB41L3 HAAO WLS PROC CCN2 ARHGAP18 APOC1 TRIM47 MCF2L2 NEK2 POMC PHAF1 MACF1 USP29 L3MBTL4 INHA NFATC1 UST RPUSD4 GRIP1 PSMB7 CHSY1 PID1 EBF4 PIM1 SORBS2 AFAP1 MSX1 SEMA4C TFEB SAMD9 ASB6 PRCP MEIS2 HOXB3 DCDC1 RAPGEF3 TMEM131L NAV1 DLK1 EEF2K ARB2A MICALL2 GFY TENT5B TESC CAVIN4 GRAMD4 GIT1 CRADD EPO CNTFR CD82 SUN2 TMEM120B KCNE2 ACYP2 RHBDL3 EML1 ZCCHC2 SLC35H1 ICA1 SEMA6A EFHD1 FAM110D NEURL1 LHX2 TTC7A RIN1 RGS9 FYRD1 TMCC2 ARID1B ADD3 KANK3 C1orf226 HS1BP3 RCOR1 LDLRAD3 ABL1 ORAI1 RBM20 NMNAT1 ARHGAP32 CBX7 DLG1 CAMK2A NOL4L YAE1 PLXNC1 BARHL1 TG OAT

Column: NIHMS1614662-supplement-1614662_Supp_Tab10.xlsx-Human-gained_enhancers_H3K4me2-Unnamed_6
Caption: provide detailed annotations of genes interacting with HGEs and in vivo-validated enhancer elements31 in **Supplementary Table 10**
Genes (224): PRPF40B ABCC12 GLDC DENND1A CEBPE COPZ1 WIPF2 CARD14 GRIN2C SRGAP3 STIP1 GRK5 NCAM1 PROX1 XPOT HIVEP3 NR4A1 BCL6 TNS4 NBL1 GSDMA GPR37L1 UNC5B PITPNC1 NHERF1 TTBK1 PRR5L MAD1L1 STPG1 FGD2 TACC2 TSPAN9 NOS2 EMID1 CFAP58 CDC42EP1 MTUS1 TEX15 ARHGAP45 CUEDC1 EPO TSPAN18 DENND2B PLA2G6 PARD3B SCGB1A1 CTBP2 CPNE2 LINGO1 GMEB1 CDK18 MTSS1 SMAD3 GSE1 ZDHHC19 NR1H3 SLC14A1 PROC GNAO1 RXRA GBX1 WIPI1 PSMB7 ARHGEF10L GRIK4 ATOH8 GALR3 UMODL1 ADIPOR2 NOL4L TTC7B PRKCH EXTL3 CDRT4 GDNF TRAF1 ADGRB1 ARB2A CCN2 NOS3 BCAR1 OPLAH ATP2B4 ACBD7 OR10AD1 TRIM47 XXYLT1 HMX2 EML1 NUAK2 CCDC85C FAM167A RPL38 SNORC CCR7 ZCCHC4 BCAS4 AEBP1 LRRC8D C11orf91 KIF17 TBC1D16 SKOR2 CSDC2 ITGA9 COTL1 MTERF3 INF2 SPATS2L HOXD3 PLEKHG5 TEF KIAA1755 C17orf113 CDC14A DENND2A TAFA5 CFAP77 CDH23 PABPN1L AGPAT3 ASS1 DDX25 KLHL26 AHSG JADE2 ERCC1 CTNNBIP1 EGLN3 BAIAP2 ZHX1 RGS14 IRF1 LHFPL5 GPC6 FGGY PIEZO1 CTDSP2 CXXC4 SORBS2 ZBTB16 VAC14 IFRD1 CACNA2D4 EIF1 FAM178B MCF2L2 N4BP2L1 CTSZ SKI LOXL1 CIB2 LPCAT1 ZNF366 CCDC57 TAB1 QTMAN PPCDC EPB41L3 KDM4B P2RX3 DPCD CDC42EP2 ZNF579 BDH1 SDCCAG8 PRDM16 ARL6IP5 CHMP3 ANKRD9 CMIP UBALD2 GDPD5 FOXK2 APBA2 RUFY3 PGS1 TTC7A ASAP2 CHST1 PLEKHA7 FHAD1 ATP11A GSN TNRC6B EPHB3 FAM222A RIPPLY3 ADCY3 PHAF1 OTUB1 AIPL1 ASRGL1 PLEKHG3 CD82 FOXN4 CCER2 CECR2 ADRA1D CAMK2A CYFIP2 WNT5B TUB NFATC1 TM2D3 PXN COLGALT2 EMP1 SLC51A INAVA VAX2 STAC2 LRFN1 ACO1 CLK3 PITPNM3 MSX1 LRP5 TXNRD2 RALGDS ZFHX3 PRCP ZNF423 FAM110D

Column: NIHMS1614662-supplement-1614662_Supp_Tab10.xlsx-Human-gained_enhancers_H3K27ac-Unnamed_4
Caption: provide detailed annotations of genes interacting with HGEs and in vivo-validated enhancer elements31 in **Supplementary Table 10**
Genes (400): ARVCF SMAD4 SEMA5A FAM149A EPHA2 CDK18 SEC14L2 INHBB LRRC20 CLYBL SLC44A3 HDDC2 NFKBIA ANKRD29 TEKT1 SSBP3 SRP9 RAPGEF3 KDM2B ZIC4 CDKN2AIP PLEKHG1 NXN MKLN1 ZNF618 PPP1R36 C8A SCHIP1 SLC28A3 SEC61B SMOC1 ANK1 ZNF536 PARD3 VAT1L ABAT ELMO1 LHX3 ATF3 CCDC25 CSDC2 SNX25 AHCYL2 CLDN23 NRG2 RELT GPBP1 CDC14A TAB1 XXYLT1 C3orf18 SAE1 CEP72 ZYX EEIG1 DMRTA2 VWA5B1 ZCCHC2 FSTL1 BFSP2 RAD51B EML1 AQP2 ZNF710 GAS7 RNF220 GLIS2 DCHS1 AGPAT3 PSAP KRTCAP2 WNT5B GRIFIN COMMD9 TEX53 RPL3 ACBD7 VPS13D LDLRAD4 CUEDC1 EMCN HMGA2 UTRN MSI2 LETM1 DAG1 PIP4K2A CCDC192 DPYSL2 FRMD4A STAG1 ZNF362 STK10 SCRG1 ELF3 TMEM44 ADORA3 ELFN1 FIGNL2 RASGEF1B NHLH2 LGALS3 ERCC1 SAMD9 PTPA CRADD SETMAR KIF26B TBCC FEZ1 WASF3 FAM131C IMMP2L EFR3A RCOR1 VEGFA PLA2G6 TNRC6B ZNF648 CFAP20 ATG16L1 TEX19 NLGN1 CD82 FGD2 TBC1D7 LAMA3 WNT11 SLC35D4 SLC35H1 CUX1 SLC22A23 TRPV4 KAZN ZNF277 NHSL3 VSX2 ANKRD33 MIPEP IRF1 PLEKHF1 UMAD1 RUVBL1 NRBP2 CACNA2D2 MYL10 MGAT3 DHRS12 PPP6R2 CBX7 MTHFD1L PLEKHA7 SPRYD3 EPB41L4B FAM178B ADCY3 LRP5 RCAN1 SUSD6 AVPI1 ZC3H12A PRKCD SCUBE1 PABPN1L HES1 LRGUK FBLN5 DOK5 JAG1 KCNQ1 CD83 UBR2 THAP12 RAD9A SMOC2 SHANK2 ASAP2 TBC1D16 FAHD2A PRR5L RUSC2 TRIM29 PARD3B CERCAM NTNG2 PRDM16 TMEM131L HMX3 OTX2 ADGRD1 ENTPD4 PTPN18 AGAP1 PIM1 BCR WDR5 SOBP RAB11FIP2 ALAS1 SLCO4A1 NLRC5 CDK14 ADGRV1 C1orf216 ZNF423 APBA2 LAMP5 GOLT1A CMIP ERGIC1 SLC6A6 PSMB7 BARHL2 PPA1 UBE2H ABCC4 NSD2 CTBP2 KASH5 BCL2 CD9 FAM204A NPAS3 RCN1 IGF1R GP1BB C14orf132 STK24 CDH23 LAPTM5 ATOH8 DISC1 KANK3 PRKCA IRF2 SEC24B QSOX2 DDX20 PKNOX2 CPSF4L ITGB8 RBM19 FAM117A ACTN1 BCL9 NFX1 GLI3 DPYSL5 ABTB2 MGAT5B PELI2 TMEM132B CCL17 MTMR7 EXT1 ADAMTS8 MACF1 CEBPE PHF2 RIN2 PDE11A KCNQ3 OR10AD1 BARHL1 NPL PACS1 PROX1 SYN3 AK8 SAMD4A TFAP4 HHAT ADCK1 ZBTB16 N4BP2L1 FBLN1 TBC1D1 GLDC KCNC4 DYNC1I1 TTBK1 MICALL2 ZFHX3 LHFPL2 SCN5A SCGB1A1 SMAD3 NEDD9 MLLT10 CLVS1 HAP1 GPX3 ERC1 GNAO1 MRPS10 NOS2 ENPP6 PPP2R5C CHSY1 BICD1 NIBAN2 EXTL3 SBK2 EPHB3 HAAO TFAP2A LDLRAP1 FAM222A EIF1 TBCA INHA PYGM XPC CDRT4 TLE3 ITGA9 CFDP1 LRRC9 FAM171A1 NEK2 ABL1 GCLC LMO2 PIM3 RHOD OSBPL3 RNF150 CBR4 MAPK8IP1 CDC42EP4 ST8SIA1 CCDC175 CREB1 SNORC RPTOR ARHGEF19 TESC NOS3 WT1 NMNAT2 MAST4 PHF14 SLC35F6 BASP1 TLN2 MORC2 XPNPEP1 BCAR3 CTBS TMEM170A CNGA3 NMNAT1 CSMD1 NEDD4L ARHGEF10L FARP1 LRRK1 SLC24A3 CARTPT LNPEP TEF TENM4 NAIF1 COTL1 MYORG MAPK13 TTLL5 LAMC3 MDM4 PAX6 RUFY3 GRIK4 NSMCE2 PUM2 MRPS18A HSD17B3 TRIO OLA1 KLHL26 CXXC4 RIPOR1 SIAH2 COL15A1 WAPL PPIL1 DNAH1 EGFR DDB2 ADHFE1 CFAP77 CRABP1 SPATA13 RAB26 KCMF1 BLOC1S4 PTPN3 SLX4IP MYO5B LRRC3B CREBBP

Column: NIHMS1614662-supplement-1614662_Supp_Tab10.xlsx-Human-gained_enhancers_H3K27ac-Unnamed_6
Caption: provide detailed annotations of genes interacting with HGEs and in vivo-validated enhancer elements31 in **Supplementary Table 10**
Genes (100): KDM2B IRF1 LRGUK CCL17 CSDC2 N4BP2L1 NEDD4L FARP1 AHCYL2 ADCY3 MIPEP PLEKHA7 HAP1 PARD3B OR10AD1 WASF3 OSBPL3 PLA2G6 CREBBP IMP4 SMAD3 SNORC PRR5L PARD3 NLRC5 CDC42EP4 RUFY3 NOS3 SEC14L2 MAPK13 RPL3 MORC2 GPBP1 TEX53 RPTOR CFAP77 SYN3 TAB1 RNF220 GAS7 EEIG1 CMIP PACS1 PROX1 AGPAT3 RAD9A ENPP6 MAPK8IP1 ACBD7 TLE3 CXXC4 NOS2 CTBP2 ZNF710 FAM178B FAM222A TEF BFSP2 DNAH1 HMX3 APBA2 WNT5B WDR5 SPRYD3 ERGIC1 RIPOR1 TEX19 PSMB7 CDRT4 TTBK1 ZFHX3 IGF1R AVPI1 CDK18 CD9 COTL1 PPA1 CUEDC1 EML1 CEBPE KASH5 TBC1D16 PHF2 ABAT ZNF362 GNAO1 SCGB1A1 GLDC CNGA3 ITGA9 ENTPD4 CDC14A MGAT3 PTPA CPSF4L XPNPEP1 ERCC1 SCHIP1 KLHL26 PABPN1L

Column: NIHMS1614662-supplement-1614662_Supp_Tab4.xlsx-RG-Supplementary_Table_4_TF_motif_enrichment_at_cell_type-specific_distal_interacting_regions; NIHMS1614662-supplement-1614662_Supp_Tab4.xlsx-IPC-Supplementary_Table_4_TF_motif_enrichment_at_cell_type-specific_distal_interacting_regions; NIHMS1614662-supplement-1614662_Supp_Tab4.xlsx-eN-Supplementary_Table_4_TF_motif_enrichment_at_cell_type-specific_distal_interacting_regions; NIHMS1614662-supplement-1614662_Supp_Tab4.xlsx-iN-Supplementary_Table_4_TF_motif_enrichment_at_cell_type-specific_distal_interacting_regions; NIHMS1614662-supplement-1614662_Supp_Tab8.xlsx-Group_1-Supplementary_Table_8_TF_motif_enrichment_at_distal_interacting_regions_for_distinct_developmental_trajectories; and 4 more
Caption: (TF) motif enrichment analysis for distal interacting regions in each cell type13 (Fig. 2d; **Supplementary Table 4**)
Genes (406): CDX2 KLF9 EMX2 DBP NFIC NR2C2 E2F8 ZIC1 IRF2 HLTF MSX1 POU3F2 POU6F1 NHLH1 FLI1 GATA6 FOXG1 POU4F3 PAX7 MEIS2 LIN54 MYB MITF TBX4 BCL6B CEBPA RUNX3 NRL SPIC FOS NKX6-1 GBX1 HMBOX1 GLI2 MAFG BARHL2 CUX1 KLF5 ELF1 TEAD1 ETV1 NOTO GSX1 MLX ETV2 EGR1 POU5F1B GSC MTF1 TBX20 NFKB1 POU3F4 JUN MIXL1 IRF9 MYCN HOXB3 FOXP2 ZBTB18 IRF3 HOXD13 ZBTB7C SREBF1 CTCFL JUND MEF2B RAX ALX3 BATF3 IRF8 GLIS3 NKX3-2 JDP2 NEUROG2 BHLHE22 IRF1 ZBTB7B FOXP3 HOXA2 RREB1 ATF4 MZF1 FIGLA HIF1A TFEB NFATC2 TFCP2 HOXD11 PBX1 FOXC2 CEBPE HEY2 FOXO3 STAT1 MSC CTCF PITX3 NFKB2 ELK3 ZBTB7A ONECUT3 ELK1 EGR4 FOXP1 RXRB ETV3 KLF4 TCF4 RFX4 ZNF354C TEAD2 UNCX E2F6 PLAG1 ZBED1 ESRRB TFE3 TFAP2B POU1F1 IRF5 CEBPG HOXC10 MEF2C NEUROD1 REL VSX1 NR3C1 KLF14 NFIL3 TBX21 NFATC1 MEOX1 SPDEF LEF1 VENTX NR4A1 GBX2 FOXO6 LMX1B NKX6-2 RUNX2 TFAP4 BARX1 ZNF143 HOXD12 ZNF410 MGA EBF1 TCF7L1 ZNF24 NR2F1 FOXK1 MYC POU4F2 CUX2 SRF SP2 POU5F1 TGIF2 SCRT2 ERG EGR2 VSX2 HOXC11 ELF4 SOX8 EVX1 EMX1 ETS1 MEIS1 HOXC13 GCM1 OTX1 BSX TBXT CLOCK PPARG ISL2 SHOX IRF4 RUNX1 PAX5 CREB3L1 FOXK2 SREBF2 OLIG2 ZIC4 NR2F2 DMRT3 TWIST1 PHOX2A HESX1 PROP1 LHX2 RFX3 ESX1 ZNF282 ESR1 DUX4 TBR1 THAP1 PKNOX1 SPIB POU6F2 E2F1 BACH2 GATA3 ERF LBX2 JUNB HSF2 MNT PBX2 HSF1 ZEB1 MYF6 TFDP1 TBP ZNF263 LBX1 HNF1B TEAD4 PROX1 SOX4 ONECUT1 CEBPB GMEB2 TBX2 TBX5 TBX15 NFIX USF2 FOXD2 GCM2 OLIG1 SP1 INSM1 EN2 MEOX2 MSX2 TP73 RORC CENPB MEF2D HINFP RXRG SNAI2 LHX6 HOXB2 HOXC12 XBP1 RBPJ VDR BHLHE41 LMX1A HNF4G PRDM1 TP63 ELF3 ZBTB33 TEAD3 ONECUT2 ESR2 VAX2 HOXA10 TEF POU4F1 STAT3 FOXL1 HOXA13 FOXI1 FOXF2 KLF16 E2F7 YY2 HES7 GATA2 SPI1 NFAT5 MNX1 NFATC3 HNF1A GLIS2 FOXC1 VAX1 TFEC POU3F1 TFAP2C ETV4 MAFK RELA NFE2 PRRX1 EVX2 NFIA ZSCAN4 ETV6 SRY DUXA FOXD1 TCF3 MYBL2 PDX1 GATA5 GSX2 SMAD3 MEIS3 PKNOX2 CREB1 ELK4 NFYB MYBL1 SOX9 RAX2 PAX3 TFAP2A SP3 NFYA FOXB1 NEUROD2 ETV5 SP4 CREB3 HOXA5 SOX13 TCF7L2 EGR3 SIX1 ISX FOSL2 POU3F3 GRHL1 TP53 E2F2 OLIG3 LHX9 ZIC3 BHLHE40 GSC2 IRF7 HLF NKX2-3 USF1 REST NR1H4 PAX9 MEF2A RARA ASCL1 FOXH1 TBX19 GLIS1 FOSL1 MXI1 RORB ID4 FEV PBX3 HEY1 PAX1 HES5 HSF4 SP8 SOX10 TBX1 OTX2 KLF13 ELF5 NKX2-8 SOX15 RHOXF1 ZNF384 NR4A2 NRF1 NR3C2 MAFF SIX2 GRHL2 SCRT1 POU2F2 RELB RFX2 BHLHE23 FOXO4 EHF ATF7 CDX1 TGIF1 E2F3 CEBPD E2F4 RORA DLX6 EOMES FOXA1 RFX5 PAX4 POU2F1 MAX ZNF740 YY1 HIC2 HOXB13 EN1 SOX21 MLXIPL

Column: NIHMS1614662-supplement-1614662_Supp_Tab6.xlsx-RG-Unnamed_4
Caption: and 663 SIPs in RG, IPCs, eNs, and iNs, respectively (Extended Data Fig. 5d; **Supplementary Table 6**)
Genes (261): WSCD1 CCN1 SORT1 HIVEP1 ETV5 PREX1 SLC1A3 GFAP SRGAP1 RAI1 CBX8 SORBS1 DPYSL2 NFIA SAMD4A UNC5B TRDMT1 PTPRG VCAN TGIF1 ZBTB16 ATOSB BCAN TSPAN18 CMIP NCOR2 FAM178B PLXNA2 QKI GLI3 MEIS2 CXCR4 TMEM196 PLEKHA6 NFIX XXYLT1 TRIO ZFHX4 TGFB3 DOK5 VAV2 KIF26B ADAMTS6 ATP5MC2 KLF6 CDK6 BMP6 TLE4 ROBO1 FEZF2 CELF2 FABP7 JADE1 FOXP2 KAT6B CHST11 PSMD12 LHX2 KLF1 FOXO3 INHBB EVA1C PFN2 PRKCA SLC34A1 CDO1 ZBTB18 PRKCE DTX4 TEAD1 POU3F2 SLC22A23 SRSF5 PIGV NAV1 BBS2 DPYSL5 SOX5 OTX1 CCND1 MN1 UBE2Q1 CREB5 SPRED1 MARCKS PRMT2IP BACH2 TOX3 TRIM2 C12orf42 TCF4 MRPS27 SP8 SPRY2 KCNN2 SOCS1 MFGE8 PAX6 MORN3 TFAP2C GLI2 CHD2 PHYHIPL ZNF608 BAIAP2 LIPG ZFP36L1 ZBTB41 IGF1R TLE3 PTPRZ1 ZNF423 TRIM9 BOD1 HES1 WNT7A DPYSL3 MED13L NRG1 FNBP1L NEDD4L TUBB2B FAM181B CELSR1 VEGFA RND3 CNTFR MAML3 DACH1 PFDN4 HEXB GLUL TRIB1 SRP9 AHCYL1 EFHC1 RAB3GAP2 KCNB1 LRP4 RHOB MYC KCNG1 MACF1 APH1B CDK5R1 ARID5B FAM91A1 MPPED2 STK17A SDC3 COL27A1 PIK3C2B DIP2B NFIB TMEM178B FOXK1 GPR19 CDC42EP4 B3GAT2 MRPS23 MECOM ANKRD6 OLFM1 NUDT2 LRRC3B SKIDA1 AHDC1 GPC1 KIRREL1 CDH23 SOX6 CAMK2N1 ZFHX2 PRKG1 GPRC5B TUBB2A TAOK3 ROBO3 CALM1 RTN4 EPHB3 IRF2BP2 NOS1AP CORO2B MSI1 BCL9 YWHAZ LMO4 PPP2R1B PLA2G1B RAB8B BMI1 VAX1 SRGAP3 IGSF8 NSG2 NPAS3 MSI2 PIM1 AKAP12 ZNF609 MARK1 KCNN3 PITPNC1 SIK2 SKAP2 CDKN1B ST8SIA1 GMIP MEGF10 OTUB1 SMAD7 FZD7 C11orf58 BCL9L PHLPP1 PPP1CB EXTL3 CRB2 MLLT3 TMEM108 ABTB2 ASIC1 ARHGAP21 NPL TM2D3 ZNF329 FJX1 CBX4 HOXD9 NTMT1 PRELID3A ZNF703 TLN2 RLF KLHDC8A FAM174B HUNK SEMA5B TNC SHROOM3 CHD9 LRIG1 SSBP3 WNT7B ZIC2 GSE1 SOX1 GRIN2A TPP2 POU3F3 EXT1 NCDN BCL2 ETV6 STOX2 FOXG1 FBXL14 DAB1 ISLR2 ZNRF3
